Paper: PMC5634411
Gene lists read by software from the paper's tables and supplementary files (Rummagene). Names were converted to human gene symbols, whatever the organism studied; row order is not kept.

Column: 41598_2017_12779_MOESM1_ESM.xlsx-Proteins-Gene_Name
Caption: 5-MeO-DMT, we analyzed 45-day-old cerebral organoids after 24-hour treatment (Fig. 3A). A total of **1**  Supplementary Table 1
Genes (927): AATF ABCA10 ABCA2 ABCA5 ABCB5 ABCC5 ABLIM1 ABR ACAA1 ACAT2 ACD ACOX1 ACSM2A ACTG1 ACTN4 ACTR2 ACY1 ADA ADAM12 ADAM19 ADAM29 ADCY8 ADO ADRM1 AFG2B AFG3L2 AFM AGO2 AHCY AIP AKAP17A AKAP4 AKR1C1 AKR1C2 AKR7A2 AKT3 ALDH4A1 ALDH5A1 ALDOA ALPK3 AMER3 AMPD3 ANGPT1 ANK1 ANK2 ANK3 ANKLE2 ANKRD13A ANKRD36 ANKRD44 ANKS1B ANLN AOX1 AP1S1 AP2A2 AP3M2 APIP APOA1 APOA5 APOO APRT ARFGEF3 ARFIP1 ARHGAP1 ARHGAP30 ARHGAP36 ARHGAP45 ARHGAP9 ARHGEF40 ARID4A ARL2BP ARMC6 ASAP2 ASCC3 ASXL3 ATAD2B ATAD3A ATG9A ATM ATOX1 ATP13A1 ATP13A5 ATP1B2 ATP5F1C ATP6V0C AVEN AXL BAG3 BAIAP2L2 BANF1 BAZ1A BCAS1 BCKDHB BCS1L BEGAIN BHMT BIRC2 BKGD BLK BLTP1 BMX BNIP3L BOD1L1 BPIFB1 BPTF BRD8 BSG BTF3L4 BUB1 BUD13 C1QTNF9 C1S C8orf34 C9orf40 CACNA2D2 CACNA2D3 CAMK2A CAND2 CAPS CARS1 CASKIN1 CASP8AP2 CBX1 CC2D2A CCAR2 CCDC134 CCDC175 CCDC6 CCDC61 CCDC80 CCDC88C CCDC89 CCER2 CD2AP CD46 CD59 CDADC1 CDC42 CDH5 CDH6 CDH7 CDK14 CDK17 CDK5RAP1 CDKL1 CEP131 CEP135 CEP164 CEP95 CES4A CFAP44 CFAP45 CFAP54 CFH CHAT CHD4 CHGA CHGB CHL1 CHMP5 CHTF18 CIT CLVS2 CLYBL CNN2 CNOT11 CNTNAP3 COBLL1 COG2 COL24A1 COL27A1 COL28A1 COL3A1 COL6A5 COMT COPS6 COPS7A CORO1B COX5B CPED1 CPLANE2 CROT CRYAB CSMD2 CSTF2 CTBP2 CTTNBP2 CUL9 CWC15 CWF19L1 CYCS CYP2B6 CYP2W1 DACH2 DBT DCC DCK DCP1A DCPS DCTD DDOST DDT DDX3X DEK DENND2C DENND3 DGLUCY DHFR DHODH DHPS DHX16 DHX35 DHX9 DISP2 DKC1 DLG2 DMGDH DNAH11 DNM1 DOCK10 DOCK6 DOCK8 DPP10 DPP3 DPP8 DR1 DRG1 DUOX2 DVL1 DYRK3 EARS2 ECE1 EDF1 EFHC1 EFNB2 EGFLAM EHD4 EIF3G EIF4E EIF4G3 EIF6 ELF1 ELMO1 EMC1 EN2 ENDOD1 ENDOV ENO2 ENOX2 ENPEP ENPP1 EPHA5 EPHA8 ERAP1 ERC2 ERCC2 ERCC6L2 ERG ERO1B ESPL1 ESRP1 ETHE1 EXO5 EXOC3L1 EXOC4 EXOC5 EYS FAAH2 FAF2 FAM114A1 FAM135A FAM171A2 FAM43A FANCA FANCI FARP2 FBF1 FCAR FCHSD2 FCSK FDPS FEM1B FGB FGFR4 FIS1 FKBP5 FLAD1 FMNL1 FOXN1 FOXN3 FOXRED2 FRMPD2 FRMPD4 FSCN1 FTO FUCA1 FURIN G2E3 GABRB2 GALK1 GALNT16 GAMT GAS2 GAS2L2 GATAD2B GATD1 GCC2 GCNT2 GDA GDAP1 GEN1 GFAP GGT7 GLI1 GLUD2 GM2A GMEB1 GMPS GNA11 GNA13 GNAI1 GNAS GNAT1 GNB4 GNS GPAT2 GPR107 GRID2 GRK1 GRK2 GRK7 GRM5 GRPEL1 GSN GSTM1 GTF2E1 GTF3C3 GUCY2C GUK1 H6PD HACL2 HDAC11 HDHD2 HEBP1 HERC1 HEXA HEXB HHLA2 HIBADH HK2 HLA-A HLCS HSD3B1 HSDL1 HSDL2 HSF4 HSPB1 HSPBP1 HYDIN HYOU1 ICE1 IDH2 IDH3G IFT80 IGFBP7 IGSF1 IMPA1 INA INHBA INPP1 IRF2BP2 IRGQ ITGA2 ITGA4 ITGA6 ITGA7 ITGAV ITGBL1 ITIH4 ITIH5 ITPKB ITPR1 ITSN1 JUND KANK1 KANK4 KASH5 KCNH1 KCNH7 KDM2A KGD4 KIAA0319L KIAA1549L KIF13B KIF19 KIFC1 KIFC2 KIRREL1 KLHL14 KLHL32 KPNA4 KRAS KRT12 KRT222 KRT5 KRT7 KTN1 KYNU L2HGDH LAMP2 LARGE1 LAS1L LBHD1 LCK LCP1 LCT LETM1 LIG4 LIMCH1 LMO7 LONP2 LPCAT1 LRCH3 LRP1B LRP2 LRRC14 LRRC40 LRRC4B LSM14A LUC7L LUZP4 LY75 MAGED1 MAGI1 MAK16 MAN2A2 MAP2K4 MAP3K10 MAP3K19 MARK4 MAST4 MCCC1 MCEE MCTS1 MED24 MEPE MEST MET METAP1 MFNG MIB1 MIF MINK1 MIOS MKNK2 MMRN2 MOB4 MORN1 MPG MPP1 MPZL1 MRM1 MRPL24 MRPS14 MRPS27 MSANTD4 MSN MST1R MT-CO2 MTHFD1 MTHFD1L MTMR7 MTSS1 MTSS2 MTX2 MYCBPAP MYH6 MYH9 MYO10 MYO1D MYO1E MYO5C MYO9A N4BP2L2 NAGA NANS NAPB NARS1 NASP NBEA NBN NCOA5 NDNF NDUFA13 NDUFA7 NDUFB8 NDUFS4 NDUFS6 NDUFV1 NECAP1 NEDD1 NEDD9 NEK4 NENF NEURL4 NFATC4 NFIA NFKBIZ NGLY1 NHERF4 NHLRC3 NIPSNAP3B NLRP11 NOL3 NOP14 NOP2 NPHP3 NRCAM NRXN3 NSD1 NTPCR NUBP1 NYNRIN OAT ODF2 ODF2L OGA OSBPL2 OXR1 P3H1 P3H3 PABPC1 PAG1 PALM2AKAP2 PAPOLG PARD3 PARP10 PARP14 PARP8 PARPBP PARVG PATJ PBX4 PCBD1 PCBP1 PCBP2 PCCB PCDH17 PCDHA2 PCDHGA11 PCDHGA8 PCDHGB1 PCF11 PCMTD2 PCNT PDE12 PDE5A PDHA2 PDIA3 PDLIM7 PDS5B PDZRN3 PELP1 PFDN2 PFKFB1 PGP PHF10 PHF12 PHF5A PHF8 PIK3C2A PIK3CA PIKFYVE PIP4K2B PJA2 PKM PKN1 PKN2 PLAA PLCD4 PLEKHA5 PLEKHG4B PLEKHH2 PLIN2 PLOD3 PLXNB2 PML PMM2 PMVK PNCK POLG POLQ POLR3C POP7 POR PPARG PPIAL4A PPM1D PPM1F PPM1L PPOX PPP1R10 PPP1R13B PPP2R1A PPP2R1B PPP4C PPP6R1 PPP6R2 PPWD1 PQBP1 PRDM7 PRDX1 PRIM1 PRKACB PRKAG1 PRKCD PRKCE PRKCQ PRODH2 PROS1 PRPF19 PSMA1 PSMA2 PSMC2 PSMC3IP PSMC4 PSTPIP1 PTAR1 PTBP1 PTGIR PTGR2 PTGS2 PTOV1 PURA PURB PUS3 PXN QDPR QRICH1 QSOX2 QTRT2 RAB13 RAB17 RAB1B RAB21 RAB26 RAB33B RAB3D RAB6B RAB8B RABEP1 RABGGTA RAC1 RAD23B RALGAPA2 RALGAPB RAPGEF3 RAPSN RASA3 RBBP4 RBBP7 RBFA RBM20 RBM26 RBMXL3 RBPJL RECQL5 REDIC1 RESF1 RFFL RFX1 RFX2 RFX5 RGPD4 RGS12 RHOBTB3 RHOQ RHPN2 RIOX1 RIPK1 RIPOR3 RLBP1 RNF10 RNF113A RPGR RPL18 RPL22 RPL27 RPL3 RPLP1 RPN1 RPS27A RPS6KA6 RPUSD3 RSF1 RSL1D1 RYR1 SAG SARDH SAXO5 SCN11A SDC3 SDK2 SDSL SEC11C SEC14L1 SEC16A SEC23A SEH1L SELENOM SELENOV SEMA3B SEPHS1 SEPTIN14 SEPTIN7 SEPTIN8 SERPINB10 SERPINI2 SESTD1 SETBP1 SETD2 SFPQ SGTB SHMT1 SHMT2 SHPRH SIL1 SIRPB1 SIRT3 SKAP1 SKIC3 SLC16A2 SLC25A1 SLC25A30 SLC26A5 SLC27A1 SLC4A5 SLC75A1 SLC9D1 SMC1B SMPD4 SNTG2 SNX29 SOCS1 SOCS2 SOD1 SORCS2 SOWAHA SOX6 SPATA6 SPATA7 SPATS2 SPIN1 SREBF1 SRGAP3 SRI SRSF4 SSBP2 ST18 ST3GAL3 STAG3 STARD10 STARD9 STK25 STK39 STMN2 STX5 STX8 SUGP2 SUN2 SUPT20H SYAP1 SYK SYNPO SYTL4 SZT2 TANC1 TARS3 TASOR TAX1BP1 TBC1D14 TBC1D30 TBC1D32 TBC1D8B TCEAL4 TCF12 TDRD6 TDRD7 TFCP2 TGFBI TH THADA THOC1 THOC3 THRA TIAM2 TICRR TIGD4 TIMMDC1 TJAP1 TLL2 TMED4 TMED7 TMEM106B TMEM131 TMEM200A TMEM214 TMEM87B TMIGD3 TMPO TNPO1 TNS1 TNS2 TOMM22 TOP3B TOR1AIP2 TOR2A TPRN TRIM16 TRIM45 TRIM46 TRIM5 TRIP11 TROAP TRPC4AP TRPM4 TSC22D1 TSEN2 TSLIG3C TSNAXIP1 TSPOAP1 TTC14 TTC39C TTC7A TTLL1 TTLL4 TTPAL TUBA1A TUBA3C TUBA3D TUBA8 TUBB TUBB3 TUBB4A TUBB8 TUBD1 TUBG1 TXN U2AF1 UACA UAP1 UBAP1 UBTF UCKL1 UFSP2 UGGT1 UGGT2 UHRF1 ULK4 UQCRC1 USP11 USP13 USP2 USP25 USP34 USP35 USP40 UTP18 UTP4 UTRN UTY UVRAG VARS2 VASP VAT1L VCAM1 VDAC2 VEZT VIRMA VPS16 VPS26A VPS51 VWCE WAPL WARS1 WASHC4 WDFY3 WDR20 WDR35 WDR59 WDR81 WDR87 WTAP WWC2 WWTR1 XIRP1 XYLT2 YTHDF1 YWHAG YY1 ZAP70 ZAR1 ZBED1 ZC3H11A ZDHHC1 ZFHX4 ZIM2 ZMYND8 ZNF17 ZNF207 ZNF318 ZNF326 ZNF334 ZNF420 ZNF483 ZNF518A ZNF541 ZNF550 ZNF608 ZNF782 ZNF816 ZNF827 ZNF836 ZNG1A ZNHIT6 ZRANB2 ZSCAN26

Column: 41598_2017_Article_12779.nxml--Gene_Name
Caption: of plexins, integrins, SLIT-ROBO Rho GTPase-activating protein (srGAP), Netrin receptor DCC, and metalloproteinase (Table **1**)  Table of proteins showing regulation of integrins, netrins, plexins, and semaphorins by 5-MeO-DMTITGBL1ITGA6ITGA4ITGB4ITGAMITGALITGB1ITGAEITGA3ILKAPITFG2ITGAXITGAVITGA7ITGA2PLXNB3PLXNB1APPL2APPL1PLXNB2DCCSEMA3BSEMA5ASEMA6DSEMA4B
Genes (25): APPL1 APPL2 DCC ILKAP ITFG2 ITGA2 ITGA3 ITGA4 ITGA6 ITGA7 ITGAE ITGAL ITGAM ITGAV ITGAX ITGB1 ITGB4 ITGBL1 PLXNB1 PLXNB2 PLXNB3 SEMA3B SEMA4B SEMA5A SEMA6D
